Paper: PMC8511366
Gene lists read by software from the paper's tables and supplementary files (Rummagene). Names were converted to human gene symbols, whatever the organism studied; row order is not kept.

Column: ic-53-489-s002.xls-91-20_vs_control-Supplementary_Table_2_Differentially_expressed_genes_of_91-20-LTNP_vs_Control
Caption: identified 263 genes by overlapping the DEGs of 91-20-LTNP with the control and 91-20-LTNP (**Supplementary Table 2**)  Supplementary Table 2Differentially expressed genes of 91-20-LTNP vs 91-20-ART
Genes (792): ABCB1, ABCC9, ABHD13, ABR, ACAN, ACAP1, ACBD5, ACLY, ACSS3, ACTR8, ADAMTS15, ADGRG1, ADGRG6, ADGRG7, ADNP, AFF1, AFG2B, AGAP1, AGBL2, AIM2, AK7, AKAP13, AKAP17A, ALDH9A1, ALMS1, ALPK1, AMIGO2, AMOTL1, AMPD3, ANAPC4, ANKRD1, ANKRD13A, ANKRD13D, ANKZF1, AP3B1, AP3D1, AP4B1, APPBP2, APPL2, ARCN1, ARGLU1, ARHGAP10, ARHGAP21, ARID5B, ARL1, ARL3, ASAH2B, ASCC1, ASCL1, ASGR1, ASH2L, ATAT1, ATF1, ATG14, ATG2A, ATP10D, ATP13A5, ATP6V1C1, ATP8B2, B3GALT2, B3GNT2, BAMBI, BANP, BCL9, BEX2, BICDL1, BMF, BMPER, BMPR2, BORCS6, BPTF, BRAT1, BRCA1, BRD7, BRIX1, BRWD1, BSG, BTBD2, BTN3A1, CA5B, CABIN1, CACNB2, CALCOCO2, CAPRIN2, CARTPT, CASZ1, CBX1, CC2D2A, CCAR1, CCDC12, CCDC152, CCDC32, CCDC80, CCDC88C, CCNE2, CCNK, CCNT2, CD38, CD5, CD81, CD82, CD8A, CDC123, CDC20B, CDH26, CDK11B, CDK20, CDK5RAP2, CEBPZ, CELSR1, CENPE, CENPK, CENPT, CEP128, CEP170, CEP89, CEPT1, CERK, CERKL, CERS3, CERS5, CFAP45, CFAP92, CFH, CGN, CHD2, CHL1, CHMP1A, CHRM1, CHST4, CLINT1, CNTRL, COASY, COL11A1, COL13A1, COL28A1, COL4A6, COL5A3, COPS3, COPS9, COQ8B, CORIN, CRISPLD2, CSH2, CSKMT, CSMD1, CSNK1E, CSTF2T, CX3CR1, CYB561D1, CYP1B1, CYP2D7, DAPK2, DCLK1, DDX11, DDX49, DEAF1, DEFA1, DEFA1B, DENND1C, DENND2B, DENND5A, DEPDC5, DES, DGKZ, DHRSX, DHX34, DHX8, DHX9, DIPK2A, DIS3L, DMTF1, DNAAF1, DNAH9, DNAJC10, DNAJC24, DNM1L, DNMT3B, DOCK3, DOCK9, DOP1B, DPF3, DRD2, DRICH1, DTHD1, DTNB, DTWD1, DUT, DYNLL2, DZIP1L, ECM2, ECT2, EDC3, EDC4, EDN1, EDRF1, EEIG2, EFCAB7, EFNA2, EIF2B2, EIF2S1, EIF3A, EIF3J, EIPR1, ELK1, ELN, ELP1, EMG1, ENAH, ENOSF1, EPB41L4A, EPC1, ERCC6L2, ERMARD, ERN1, ERV3-1, ESYT3, ETS1, EVL, EXOC1, EXOC6B, EXOSC10, EYA1, EYS, FAH, FAIM2, FAM107B, FAM169A, FAM174A, FAM177B, FAM184A, FAM20A, FAM76A, FANCM, FASTKD4, FAT1, FBXO21, FBXW11, FBXW7, FCGR2B, FCRLA, FDXR, FGFR1, FGG, FKBP14, FLT4, FNDC3A, FOXN2, FOXR2, FST, FTSJ3, FUBP1, FUT8, GABARAP, GABPB2, GALNS, GALNT11, GALNT9, GCOM1, GIMAP1, GINM1, GOLGA6L10, GOLGA8B, GOLGA8S, GOLGB1, GPATCH1, GPATCH11, GPATCH4, GPBP1, GPC6, GPCPD1, GPR158, GPR161, GPR162, GREM1, GSDMB, GSTZ1, GTF2H1, GTF2H2, GTF2H2C, H1-3, H2BC6, H3C10, HAPLN2, HDAC6, HDAC8, HDGFL3, HEATR3, HECTD3, HERC3, HERC6, HLX, HMGN5, HNF1A, HNRNPC, HOXA9, HP1BP3, HPSE, HSPG2, HTATSF1, HYOU1, ID3, IDH1, IFT74, IGHMBP2, IKBIP, IL18BP, IL7R, ILF3, IMPDH2, ING3, INPP4B, INTS3, IRS1, ISOC1, ITGA1, ITGB1BP2, ITPRID2, JADE3, JAGN1, JAM3, KANTR, KAT6A, KATNB1, KCNA1, KCNA2, KCNJ2, KCNN4, KDM5A, KDM5B, KIAA0040, KIAA0232, KIAA1328, KIF1B, KIF21B, KIF22, KIF5B, KIFBP, KIFC3, KIZ, KLHL10, KLHL14, KLHL20, KLHL24, KLRD1, KMT2D, KPNA1, KXD1, KY, L3MBTL4, LAMB1, LEMD2, LGALSL, LRCH3, LRGUK, LRIT3, LRRC32, LRRC56, LRRC7, LRRN3, LTBP4, LUC7L3, LYAR, LZTR1, MACROD2, MAEA, MAGI2, MAN1B1, MAP3K14, MAP3K19, MAP3K7, MAP6, MAPK8IP3, MAPK9, MARK3, MBTPS2, MCC, MCM3AP, MDM4, MED12, MED12L, MED19, MED22, MED8, METTL8, MFSD11, MIEF1, MIMS1, MITD1, MIX23, MKI67, MLKL, MMD, MMS22L, MN1, MNAT1, MPHOSPH9, MRPL52, MSH2, MSTO1, MT1M, MTA3, MTMR10, MVB12B, MVD, MX1, MYBL1, MYEF2, MYH7, MYO6, MYZAP, N4BP1, NAA30, NAA60, NABP1, NANOS1, NAT10, NAV2, NCALD, NCAPD3, NDUFA7, NDUFB5, NDUFV1, NEDD1, NEK1, NEMP1, NFASC, NFKBIB, NFKBID, NFX1, NFXL1, NHERF2, NHP2, NHSL2, NLRP1, NMD3, NME1, NMT2, NOVA2, NPIPA1, NPIPA2, NPIPA3, NPIPA5, NPIPA9, NPTXR, NR2F6, NSD1, NSG1, NUDT5, NUDT9, NUP210, NUP50, NYNRIN, OCRL, OMG, OR5H14, ORC6, OSBPL1A, OSTF1, OTUD7B, PABPC4L, PAFAH1B3, PALS1, PAM, PAN2, PAPPA, PAPPA2, PARG, PASK, PAWR, PAXBP1, PAXIP1, PCDH1, PCDHGB6, PCIF1, PCM1, PCOLCE2, PCYOX1L, PDE1C, PDE3A, PDS5A, PDS5B, PELI3, PELP1, PET100, PEX5L, PGBD5, PGR, PHACTR3, PHF23, PHLDA1, PHLDA3, PHLDB2, PI15, PIEZO2, PIGG, PIK3C2A, PIK3C3, PITPNB, PKDREJ, PLCB1, PLCG1, PLD1, PLEKHA5, PLEKHB1, PLEKHG2, PLEKHG5, PLEKHG6, PLEKHH1, PLEKHM1, PNISR, PNPLA3, POLD3, POLR3D, POMT2, POP5, PPFIA2, PPP1R21, PPP1R26, PPP2R1A, PPP2R2A, PPP2R2B, PPP2R5C, PPP3CA, PPP4R3B, PPP5C, PRDM1, PRDM15, PREPL, PREX2, PRLR, PRPF3, PRPF6, PRR29, PSG5, PSIP1, PSMD12, PTCD2, PTEN, PTK2, PTPRD, PTPRJ, PURA, PUS3, PYHIN1, R3HDM2, RAB11FIP1, RAB20, RABEP2, RABGAP1L, RAD51B, RANBP1, RAPGEF5, RARS1, RBM12, RBM39, RBM44, RBM4B, RBM6, RBMS2, RBP2, RCBTB2, RCC2, RECQL, RELCH, RETN, REV1, RFX8, RIF1, RIMKLB, RNF111, RNF128, RNF168, RNF185, RNF2, RNF214, RNF38, RNF8, ROBO1, ROBO2, ROCK2, RPH3AL, RRP8, RSL24D1, RSRC2, RTF2, RXFP1, SAMD3, SAP130, SAXO6, SBDS, SCAF1, SCIN, SCN1A, SCNM1, SCUBE2, SCYGR4, SDC2, SEC16A, SEC23A, SEC23IP, SEMA7A, SEPHS2, SEPTIN7, SERPINB8, SESN2, SGCB, SGCD, SGSM1, SGTB, SHC3, SIDT1, SIPA1L1, SKIC2, SKIL, SLC13A4, SLC16A12, SLC25A40, SLC35F5, SLC35G1, SLC39A10, SLC41A1, SLC41A2, SLC4A1AP, SLC4A4, SLC60A2, SLC67A2, SLC6A2, SLC8A3, SLCO1B1, SLFN11, SLIT1, SLX4, SMAD3, SMARCC2, SMC3, SMC4, SMC5, SMC6, SMCR8, SOAT1, SOCS4, SORBS1, SOS1, SOX2, SPAST, SPEF2, SPHK2, SPINDOC, SPMIP4, SPRED2, SPRR4, SPTAN1, SPTB, SRRT, SRSF12, SRSF3, SSH1, ST18, ST6GALNAC3, STAC3, STAMBP, STK3, STRN3, STX8, STXBP3, STXBP6, SULF2, SUMF1, SUPT3H, SYT11, SYTL2, SYTL3, TACO1, TBL2, TBXA2R, TC2N, TCF12, TCN2, TCTN1, TDRD15, TEAD1, TERT, TESPA1, TF, TFB1M, TGFB3, TGFBR2, TGIF1, TGIF2, THOC5, THSD7A, TIMELESS, TJP1, TM7SF2, TM9SF4, TMBIM4, TMC6, TMEM101, TMEM120A, TMEM126B, TMEM176B, TMEM184B, TMIE, TNKS2, TNS1, TNS4, TOMM34, TP53BP2, TPP2, TPR, TRAF3IP3, TRAFD1, TRAPPC2, TRERF1, TRIM41, TRIM68, TRPC4, TRRAP, TSC2, TSKU, TSNAX, TTBK2, TTC14, TTC27, TTYH1, TUT7, TXLNG, UBAP2, UBASH3A, UBE3A, UBE4A, UIMC1, ULK4, UPP1, URGCP, USP28, USP51, USP9X, UTP6, VARS1, VCF1, VDAC2, VPS13B, VRK2, VWDE, WBP4, WDFY2, WDR20, WDR82, WDR97, WRAP53, XIRP2, XKR6, XPA, XPO4, XPO5, XRN1, XRRA1, XXYLT1, YES1, YWHAH, ZCCHC8, ZDHHC15, ZFAND2A, ZFAND3, ZFPM1, ZMYND11, ZNF101, ZNF143, ZNF202, ZNF280D, ZNF292, ZNF316, ZNF318, ZNF335, ZNF33A, ZNF33B, ZNF398, ZNF418, ZNF431, ZNF506, ZNF512B, ZNF562, ZNF598, ZNF638, ZNF641, ZNF692, ZNF777, ZNF879, ZSCAN20, ZSCAN25

Column: ic-53-489-s002.xls-91-20_vs_91-20-ART-Supplementary_Table_2_Differentially_expressed_genes_of_91-20-LTNP_vs_91-20-ART
Caption: identified 263 genes by overlapping the DEGs of 91-20-LTNP with the control and 91-20-LTNP (**Supplementary Table 2**)  Supplementary Table 2Differentially expressed genes of 91-20-LTNP vs 91-20-ART
Genes (561): ABCA1, ABCA10, ABCA13, ABTB3, ACOT11, ACP6, ACVRL1, ADAT3, ADCY4, ADD2, ADGRG6, ADGRG7, ADH1B, ADH4, AFG2B, AGAP3, AGBL2, AKAP17A, ALB, ALDH1L2, ALPK1, AMER1, AMHR2, AMPD3, ANGPT1, ANKRD1, ANKRD22, ANLN, ANO8, ANTKMT, AP1B1, AP3D1, AP4B1, APAF1, APBA1, APC2, ARGLU1, ARID5B, ARL8A, ASCL1, ATOSB, ATP2B3, ATP5PO, ATP6V1C1, ATXN7L3B, B3GALT2, B4GALT6, BABAM2, BAHD1, BCL2L1, BCL6, BCORL1, BFSP1, BLOC1S6, BMP3, BMP8B, BMPER, BMPR2, BRD7, BSG, BUD23, C12orf43, C12orf75, C18orf54, C1QTNF1, C1orf198, C1orf35, CA6, CADM2, CALCB, CAMTA1, CASQ1, CAV1, CBX1, CCDC32, CCDC43, CCT7, CD209, CDC14B, CDC20B, CDCA8, CDH19, CDK11B, CDK20, CEACAM20, CENPE, CENPH, CENPU, CEPT1, CERKL, CFAP57, CFAP61, CHL1, CHRM1, CHRM2, CHST10, CHST4, CIMAP1D, CLN3, CLVS2, CNNM4, COL28A1, COL4A2, COL4A6, COL5A3, COQ10A, COX11, CPPED1, CPSF2, CPSF4, CRACR2B, CREB3L1, CREB3L3, CRYAB, CSMD1, CSRP1, CUL1, DCC, DCLK1, DDX49, DEAF1, DGKZ, DHFR2, DHRS3, DHRSX, DMGDH, DMKN, DNAJC30, DNM1, DOCK1, DOHH, DRICH1, DVL3, DYNC2H1, DZIP1L, EDC3, EDC4, EEF1A2, EFCAB7, EFNA2, EFR3B, EGLN1, EHMT1, EIF4E3, ENAH, ERF, ERFE, ERN1, EXOSC7, EYS, F11, FAH, FAM120A, FAM227B, FAM76A, FANCA, FASTKD2, FASTKD4, FCHO2, FEM1C, FERMT2, FGF12, FGG, FH, FHAD1, FILIP1, FIP1L1, FKBP1C, FKBP9, FLT4, FOXC2, FRMD8, FSTL1, FUCA1, GABARAP, GABPB2, GALNS, GALNT9, GIGYF2, GIN1, GLDN, GMFB, GOLGA6A, GOLGA8M, GPCPD1, GPR162, GRHL1, GRID1, GRIK4, GRIN2C, GRIN3A, GSTO2, GSX2, GZF1, HADH, HBD, HCK, HDGFL3, HEPHL1, HGS, HIF3A, HMG20B, HMGN5, HNRNPA1, HNRNPA1L2, HOMEZ, HOXA9, HP1BP3, IFT57, IGHMBP2, IGSF1, IKZF2, IL17RB, ILF3, INO80C, INPP1, IP6K3, IPO8, IRF9, IRGQ, IRS1, IRX5, ISLR, ISOC1, ITSN2, JADE3, JAK3, KALRN, KBTBD3, KCNA1, KCNA2, KCND2, KCNG1, KCNH5, KCNIP3, KCNJ2, KCNK3, KCTD12, KDELR2, KHDRBS2, KHDRBS3, KIF1B, KIF23, KIF5B, KIFC3, KITLG, KLHL13, KLHL21, KPNA1, KXD1, LARS1, LIMCH1, LMTK3, LRGUK, LRIT3, LRP1, LRP6, LRRC4, LRRC49, LRRC56, LRRC59, LSM7, LZTR1, MACROH2A2, MAD2L2, MAMSTR, MAP3K19, MAP6, MAP7, MARCHF5, MB, MCF2, MED22, MED25, METAP2, MIEF1, MMP1, MMP16, MN1, MOB1A, MOB2, MOSMO, MRPL10, MRPL57, MRPS5, MS4A4A, MT-ATP6, MT-ATP8, MT-CO1, MT-CO2, MT-CO3, MT-CYB, MT-ND1, MT-ND2, MT-ND3, MT-ND4, MT-ND4L, MT-ND5, MT-ND6, MTBP, MXI1, MYBPC1, MYCL, MYRIP, MYZAP, NAB2, NANOS1, NARS1, NDRG2, NEK7, NEMP1, NFIB, NFIX, NIT2, NMD3, NME1, NOC3L, NOVA2, NPM2, NR1D2, NRP2, NRROS, NTNG1, NUDT5, OCRL, ONECUT3, OPA3, OR2AT4, OR2I1, OR51S1, OR52N4, OR5H14, OSBPL1A, OTUD3, OTUD7B, P4HB, PAOX, PARN, PBX1, PCDH1, PCDHA11, PCDHGA4, PCIF1, PCOLCE2, PDE1C, PEG3, PELI3, PET100, PFKL, PGBD5, PGK1, PGRMC2, PIEZO2, PIGV, PIK3CB, PINK1, PITPNA, PLB1, PLCB1, PLCG1, PLEKHA3, PLEKHG3, PLEKHG4B, PLEKHG6, PLEKHH1, PMEL, PNPLA3, PNPLA4, POLD3, POLH, POLR1D, POP5, PPA1, PPARD, PPFIA2, PPM1H, PPP2R2A, PPP3CA, PPP4C, PPP4R2, PPP6R1, PRDM15, PRR7, PRSS22, PSG11, PSMD10, PTK2, PTPRK, RAB11A, RAB11FIP5, RAB3D, RAB3GAP1, RAG2, RAN, RANBP1, RASEF, RASSF3, RBM28, RBM44, RBM8A, REN, RFXAP, RGS9, RHPN1, RILP, RIPOR1, RNASEL, RNF111, RNF128, RNF168, RNF185, RNF2, RNF212B, RNF41, RNF8, RNFT2, ROBO4, RPH3AL, RPIA, RPL22L1, RPL26L1, RRP8, RSRC2, SAA1, SACK1H, SAP30L, SART1, SCAF1, SCG3, SCIN, SDC2, SEC61A2, SEC62, SEMA7A, SEPTIN8, SETD7, SFPQ, SGCB, SGCE, SH3KBP1, SHISA4, SHISA7, SLC17A5, SLC25A12, SLC25A4, SLC25A40, SLC38A4, SLC41A2, SLC41A3, SLC6A2, SLC9A3, SLCO1B1, SMAD6, SMARCC2, SMTN, SNRPB, SNRPF, SOBP, SORBS1, SORBS2, SORCS1, SORD, SOX11, SPAG17, SPARCL1, SPATA9, SPHK2, SPOCK3, SPRED2, SPRING1, SPRR4, SPRTN, SPTLC3, SRA1, SRPRA, SRRT, SRSF3, SSH1, ST8SIA1, ST8SIA2, STAG3, STK24, STK4, STKLD1, STRN, STXBP6, SUDS3, SUMO3, SVOPL, TAS2R13, TBC1D17, TBCE, TBL2, TCF7L2, TDRD15, TEF, TERT, TFDP3, TGIF1, THAP1, THAP12, THSD7A, TIMP4, TLNRD1, TMEM126B, TMEM135, TMEM184B, TMEM275, TMEM68, TMEM74, TMIE, TNNC2, TNNI2, TNNT3, TNPO1, TNS1, TNS4, TPTE2, TRAPPC12, TRAPPC2, TRAPPC4, TRDN, TREML4, TRIM41, TRPM5, TSGA10IP, TSKU, TTC29, TTC9, TUBB2B, UBXN1, UNC13B, UNC80, UQCRQ, VAMP7, VCF1, VGLL4, VPS18, VRTN, WDR55, WSB2, WWOX, XKR6, XYLT1, ZFAND6, ZFP30, ZFR2, ZIC3, ZNF12, ZNF318, ZNF347, ZNF385B, ZNF398, ZNF418, ZNF596, ZNF608, ZNF646, ZNF703, ZNF777, ZNF813, ZNF841
